Source: Rummagene, which extracts columns of genes from supplementary tables. Genes are given as human symbols even where the study used another organism, and not in the table's order.

Genes (39): ALDH1A3, AZGP1, BTN1A1, CA6, CCL28, CEL, CHRDL2, CIDEA, CLU, DPYSL3, EHF, ELF5, FABP3, FASN, FOLR1, GNG12, GPRC5B, IRX2, IRX3, KRT19, LPL, MFGE8, MUC1, MUC15, NFIB, NTRK2, OLAH, PDZK1IP1, PIGR, PTPRF, RASEF, SELENBP1, SELENOP, SH3BP4, SLC34A2, SOSTDC1, TGFBR3, TPM1, UGP2
Column: pnas.2121720119.sd05.xlsx-Modules-Supplemental_Dataset_5_Lactocyte_and_monocyte_modules

Genes (40): ACP5, AHNAK, APOE, C5AR1, CAPG, CCDC88A, CCR1, CD68, CD83, CD84, CD86, CTSH, CTSL, CTSS, CTSZ, CYBB, CYP27A1, FCGRT, FNIP2, GM2A, GPNMB, HEXB, HLA-DMB, HLA-DRB1, KCTD12, KLF6, LGALS1, LGALS3, LILRB4, LIPA, LRP1, MS4A4A, MSR1, NCEH1, PLA2G7, PLAUR, PLEK, RAB31, SGK1, SRGN
Column: pnas.2121720119.sd05.xlsx-Modules-Unnamed_1

Genes (176): ABHD5, ACSL3, ADIPOR2, AFDN, AFG3L2, AFTPH, AKAP13, ALDH1A3, ANXA2, ARFGEF1, ARFGEF2, ARHGAP18, ARPC5L, ATP1A1, ATP2C1, ATP8B1, AZGP1, BSDC1, C9orf78, CADPS2, CD59, CDC42BPB, CEP41, CGNL1, CHMP4B, CLINT1, CPD, CTNND1, CUX1, CYLD, DAP, DDX23, DDX24, DDX3X, DEK, DHCR24, DLG3, DNAJB9, DYNLL2, ECE1, EHD4, EIF4G1, EIF4G2, EIF5, ELK4, ENPP4, EPB41, EPS15, ERBB3, ERO1A, ESYT2, FAM114A1, FUCA1, G3BP2, GABARAPL1, GCC2, GCLM, GFPT1, GGNBP2, GOLGA3, GOLGA5, GPNMB, GRAMD2B, GSN, HMGN2, HNRNPA2B1, HNRNPH3, HNRNPK, HPS5, HUWE1, IFNAR1, IL1R1, IL7R, IQGAP2, ITSN2, KCNK1, KIF13B, KIF1B, KIF1C, LAMB3, LARP4B, LHFPL2, LPIN1, LYZ, MAPKAPK2, MCFD2, MCUR1, MTUS1, MYO10, NASP, NDRG2, NFE2L1, NOSTRIN, NOTCH2, NRBP1, NUPR1, OSBPL10, OSBPL9, PALS1, PBXIP1, PLAAT3, PLPBP, PPM1G, PRKAA2, PTK2, PTPRK, PYGB, RAB11FIP1, RAB11FIP5, RAB3IP, RASAL2, RASEF, RBBP7, RDH11, REEP3, REPS2, RETSAT, RIPK1, RORA, RTN3, RTN4, SAFB, SARAF, SBDS, SEC63, SELENOS, SESN2, SETD3, SGMS1, SLC1A5, SLC38A1, SLC38A2, SLC39A7, SLMAP, SMARCA2, SORT1, SPART, SPTAN1, SPTY2D1, SRD5A3, SRPRA, SRSF4, SRSF5, STEAP4, STK40, SUCO, SUPT5H, SUSD6, SVIP, TACSTD2, TAF7, TAOK3, TCN1, TDP2, TERF2IP, THRAP3, TJP1, TJP2, TLE1, TLR2, TMEM245, TMPRSS2, TNKS2, TOR1AIP1, TOR1AIP2, TRIM44, TSPAN3, TXNRD1, UBR4, UNC13B, USP9X, VAMP8, WNK1, XPC, YWHAH, ZBTB38
Column: pnas.2121720119.sd08.xlsx-Shared_increasing_genes-Supplemental_Datset_8

Genes (265): ACO1, ACO2, ACSL4, ACTG1, AHCY, AK4, AKR7A2, AMOT, ANAPC11, ANKH, AP2M1, AP2S1, APP, APPL2, APRT, ARPC1B, ARPC4, ASCC3, ATP2C2, ATP5F1A, ATP5F1C, ATP5MC3, ATP5PB, ATP6V1F, BCAT2, BCKDK, BRK1, BST2, BTF3, BTG3, C1GALT1, CA6, CADM1, CASP6, CAT, CCNC, CCNG1, CD151, CD74, CD81, CDK5RAP3, CES3, CFL1, CHD3, CHI3L1, CHMP1A, CHRDL2, CLTA, CNDP2, CNN2, CNP, COA3, COMMD2, COMMD7, COMT, COPE, COX6B1, COX7A2L, COXFA4, CRACR2B, CSNK2B, CSRP1, CST3, CTSA, CYB561D2, CYB5A, DBI, DHCR7, DIAPH3, DNAJB2, DNPEP, DPP7, DPYSL3, DUSP23, DUT, DYNLL1, ECHS1, EFHD1, EIF2D, EIF3E, EIF3F, EIF3G, EIF3K, EIF4EBP1, ELAVL1, EMC10, EPB41L1, EPHA7, ERCC1, ERGIC3, ESD, EVA1B, FBP1, FBXO7, FBXW5, FIS1, FKBP4, FTH1, GABARAP, GAPDH, GFUS, GGT6, GLB1, GLUL, GMDS, GMPPA, GNAI2, GNB2, GPAA1, GPI, GRHPR, GRINA, GUK1, HADH, HADHB, HAPLN3, HDAC1, HIBADH, HIBCH, HIGD2A, HLF, HMGN3, HPS1, HSBP1, IDH3G, IFI30, IFITM3, IFT57, ILK, IRAK4, IRX1, KCTD14, KRT15, LGALS3BP, LPGAT1, LSM7, LTBR, LY6E, MAP2K2, MDH1, MEST, MIIP, MIMS2, MLF2, MMADHC, MPV17, MRPS35, MSI2, MVD, MZT2B, NAALADL2, NAGK, NCALD, NDUFB6, NDUFS2, NDUFS7, NDUFS8, NDUFV1, NKIRAS2, NPDC1, NSMCE1, NTRK2, ORAI1, OSTC, OXA1L, PADI2, PAPSS1, PBX1, PCSK6, PDHB, PGK1, PGLS, PGM1, PHB2, PHLDA1, PLIN3, PLOD1, PLPP2, POLR2E, POLR2L, PPA2, PPP1CA, PPP1R14B, PPP1R1B, PPP2R3A, PRDX2, PRDX3, PRDX4, PRKACB, PSMA5, PSMB3, PSMB4, PSMB5, PTOV1, PYURF, RAB15, RAB25, RAB3D, RHOBTB3, RNF152, RPL10A, RPL15, RPL18A, RPL23A, RPL7A, RPS11, RPS2, RPS3, RPS4X, RPS5, RPSA, RTRAF, SAT2, SCAND1, SCARB1, SCPEP1, SELENBP1, SF3B5, SFRP1, SIGMAR1, SIL1, SIRT2, SLC12A2, SLC16A1, SLC1A2, SLC25A39, SLC25A46, SLC25A6, SLC35A3, SLC46A3, SMARCD3, SNRPB, SNRPC, SREBF1, SSR4, STAP2, STX5, SYTL1, TAF10, TC2N, TCF7, TDRD3, TFG, TIMM13, TIMM23, TMEM134, TMEM147, TMEM18, TP53I3, TRIP6, TRPS1, TSPO, UBE2L3, UGP2, UQCRC1, UQCRC2, UQCRFS1, VAV3, VPS25, VPS28, VWA1, WDR45, WDR6, YIF1A, ZNF91
Column: pnas.2121720119.sd08.xlsx-Shared_decreasing_genes-Supplemental_Datset_8

Genes (41): ADAM10, AKAP6, APBB2, ARRDC3, CANT1, CDC42SE2, CEACAM1, CITED2, CREB3L1, DDHD2, DDIT4, DSC2, GATA3, GATD3, GPRC5B, H2AZ1, HIP1, IRS1, LDHA, LGALS3, MAPK13, MVP, NDRG1, NPEPPS, PANK3, RALGDS, RAPGEF2, RASSF2, RB1CC1, RYK, SLFN5, SNX17, SOX9, SPATS2L, SRGAP1, STIM2, TBC1D24, TK2, TMEM168, TUBA1C, UBE2H
Column: pnas.2121720119.sd08.xlsx-Opposite_direction_genes-Supplemental_Datset_8

Genes (445): A2M, ABCA1, ABCG1, ABL2, ABR, ACP5, ACSL4, ACSS2, ADAM28, ADD3, ADGRE2, ADIPOR2, AIF1L, AKAP13, ALDH1A2, ALDH1A3, ALDH2, AMIGO2, ANKH, ANPEP, APOBEC3A, APOC1, APOE, AQP9, ARHGAP21, ARHGAP5, ARHGEF12, ARID5B, ARL4C, ATF3, ATP1A1, ATP1B1, ATP1B3, AXL, AZGP1, B3GNT5, B4GALT1, BASP1, BLVRB, BMP6, BRD2, BSPRY, BTG1, BTN1A1, C1QA, C1QB, C1QC, C3, CA6, CADM1, CALM1, CALM3, CAPG, CCL28, CCL4, CCND1, CCND2, CCR7, CCT5, CD163, CD300E, CD44, CD52, CD59, CD74, CD83, CD84, CD93, CDC42EP3, CEBPD, CEL, CES1, CHD1, CHD2, CHI3L1, CHIT1, CHRDL2, CITED2, CLDN4, CLEC4E, CLEC5A, CLIP4, CLK1, CLU, CORO1C, COXFA4L3, CRABP2, CREM, CSDE1, CSF2RA, CSN1S1, CSN2, CSN3, CTSD, CXCL2, CXCL3, CXCL8, CXCR4, CYLD, DDHD1, DDX17, DNAJA1, DNAJB1, DNAJB2, DNAJC5B, DOCK11, DOCK4, DPYSL3, DSE, DST, DUSP1, DUSP2, DUSP4, DUSP5, EEF1A1, EEF2, EHD1, EHF, EIF3E, EIF4B, ELAPOR1, ELF5, ELL2, EMP1, ENTPD1, EPB41L2, EPCAM, EREG, ETS2, ETV3, EZR, FABP3, FABP4, FAM89A, FASN, FAU, FCGBP, FCN1, FDX1, FGFR1, FGL2, FILIP1L, FMNL2, FN1, FNDC3A, FOLR1, FOS, FOSB, FOSL2, FPR1, FRMD4A, FTL, G0S2, GADD45B, GADD45G, GBP1, GBP2, GBP4, GBP5, GCHFR, GEM, GM2A, GNA13, GNB4, GNG12, GOLIM4, GPCPD1, GPR137B, GPR183, GPRIN3, GRB2, GRK3, GSN, H1-0, H2AC6, H3-3B, H4C3, HBEGF, HERPUD1, HIBADH, HIVEP2, HK2, HLA-DMB, HLA-DOA, HLA-DPA1, HLA-DPB1, HLA-DQA1, HLA-DQA2, HLA-DQB1, HLA-DQB2, HLA-DRA, HLA-DRB1, HLA-DRB5, HS3ST2, HSP90AA1, HSP90AB1, HSPA1A, HSPA1B, HSPD1, HSPH1, HTRA4, ICAM1, IER3, IER5, IFI6, IFRD1, IL1B, IL1R1, IL1RN, IL6R, IL7R, INHBA, INSIG1, ITGA4, ITGA6, ITGB5, ITGB8, JOSD1, JUNB, KCNJ5, KCNMA1, KCTD3, KLHDC8B, KLHL6, KRT15, KRT18, KRT19, KRT7, KYNU, LALBA, LDHB, LGMN, LILRA3, LIPA, LMNA, LPAR6, LPL, LTA4H, LTF, LYPLA1, MALT1, MAP3K7CL, MARCO, MCEMP1, MEGF9, METRNL, MFAP5, MFGE8, MGAT4A, MGLL, MIS18BP1, MME, MMP14, MMP9, MR1, MRC2, MS4A7, MT-ND5, MUC1, MX1, MXD1, NAMPT, NAP1L1, NDRG2, NFIB, NFKB1, NFKBIA, NFKBIE, NINJ1, NMB, NR4A1, NR4A2, NR4A3, NRARP, NTRK2, NUPR1, OAS3, OGFRL1, OLAH, OLR1, OSM, OTUD1, PADI2, PALLD, PAPOLG, PDCD4, PDCD6IP, PDE2A, PDE4B, PDE4DIP, PDZK1IP1, PEA15, PELI1, PIGR, PIK3R1, PIM1, PKD2, PLAUR, PLD3, PLEKHG2, PLIN2, PLPP3, PNRC1, PPIF, PRDM1, PRNP, PRSS8, PTGER4, PTGS1, PTPRF, PXDC1, RACK1, RASEF, RASSF5, RBM3, REL, RGS1, RGS2, RGS21, RHOB, RMDN3, RNASE1, RNASE6, RPL11, RPL13, RPL13A, RPL23, RPL26, RPL27, RPL27A, RPL30, RPL31, RPL32, RPL34, RPL35A, RPL36, RPL37, RPL37A, RPL38, RPLP1, RPLP2, RPS13, RPS15A, RPS16, RPS18, RPS23, RPS24, RPS29, RPS6, RPS8, RUNX1, S100A8, SAMSN1, SAT1, SATB1, SCD, SDC2, SEC14L1, SECISBP2L, SEL1L, SEL1L3, SELENBP1, SELENOP, SEMA3C, SEMA4A, SERINC2, SERPINA1, SERPINB9, SFRP1, SIPA1L1, SKI, SLA, SLAMF7, SLC11A1, SLC16A10, SLC2A3, SLC34A2, SLC39A8, SLC40A1, SLC43A2, SLC7A7, SMOX, SNTB1, SNX10, SOAT1, SOCS3, SOCS6, SOD2, SORL1, SPAG9, SPHK1, SPP1, SPTBN1, SPTSSA, SRGN, ST6GAL1, STAB1, STOM, STT3B, STX6, SULF2, SYK, SYNE2, TACC1, TACSTD2, TAMALIN, TAX1BP1, TC2N, TGFA, TGFBI, TGFBR1, TGM2, THBS1, THRSP, TIAM1, TIMP1, TMC5, TMCC3, TMEM38B, TNFAIP3, TNFRSF1B, TNIP1, TPM1, TPT1, TRAF5, TREM1, TREM2, TSPYL2, TULP4, UBB, UBC, UGCG, UGP2, UNC5B, USP33, USP53, VCAN, VEGFA, VMO1, WARS1, WDFY1, XDH, YWHAH, ZFP36, ZNF331
Column: pnas.2121720119.sd03.xlsx-Macrophage_Figure_seurat_all_ma-Supplemental_Dataset_3

Genes (190): AACS, ABCG2, ABR, ACACB, ACAT2, ACLY, ACO1, ACSL1, ACSL4, ACSS2, AGPS, AIF1L, AIG1, AKR1A1, ALDH1A1, ALDH6A1, ANKH, AP2M1, ARG2, ARHGEF26, ARRB1, ASCC2, ATP2C2, B4GALT1, BLTP2, BST2, BTN1A1, C1QTNF1, CA6, CANT1, CD36, CDC7, CHP1, CHPT1, CHRDL2, CIDEA, CMTM6, CNDP2, CREB3L1, CSN2, CTIF, CYB5A, CYRIA, DAB2, DAP, DBT, DCAF11, DCXR, DDAH1, DDHD2, DEAF1, DHCR24, DIPK1A, DNAJC12, DPYSL2, DPYSL3, EBP, EFHD1, ELF5, ENTPD3, FABP3, FAM107B, FASN, FBP1, FDPS, G0S2, GATD3, GJB1, GLIPR2, GNAQ, GPRC5B, GPX3, GRK3, HIBADH, HIBCH, HLF, HMGCS1, HMGN3, HPGD, HSD17B2, IDH1, IDI1, IGFBP2, IL33, IMPACT, IRX2, IRX3, ITPR1, IVD, KCTD3, KLHL2, LALBA, LAMA3, LAMTOR1, LPL, LYNX1, MAGED1, MDGA2, ME1, MICU1, MIIP, MMAB, MPP1, MRC1, MSMO1, MVD, NDST1, NPTN, NREP, NTRK2, NUDT3, OLAH, PAIP1, PAIP2B, PANK3, PAPSS1, PCP4L1, PCSK6, PCYT2, PDE11A, PDHB, PDXK, PEBP1, PGM1, PLEKHB2, PLIN3, PPP1R13B, PPP2R5E, PRKAR2B, PRPS2, PTHLH, PYCR1, PYURF, RAB18, RAB1A, RASSF2, RASSF6, RBP1, RET, RHOBTB3, RNF145, ROMO1, RRP1B, S100B, SACK1A, SC5D, SCARB1, SCD, SCP2, SEC14L1, SEC61B, SELENOM, SERPINF2, SH3BP4, SLC1A2, SLC25A1, SLC25A4, SLC41A1, SLC46A3, SLC50A1, SMDT1, SOSTDC1, SPP1, SSR4, STAC, STXBP1, SYK, TAX1BP1, TC2N, TENT5A, TGFBR3, THRSP, TIMM8B, TLN2, TLR4, TMEM134, TMEM167A, TMEM171, TMEM87B, TST, TUBB6, UBA5, UBE2F, UGP2, UQCR10, VDR, VPS53, XDH, YKT6, ZG16B
Column: pnas.2121720119.sd06.xlsx-Secretory-Supplemental_Dataset_6

Genes (361): ABCG2, ACACB, ACAT2, ACLY, ACO1, ACSL1, ACSL3, ACSS2, ADCY3, ADGRG6, ADIPOR1, AGPAT1, AIF1L, ALDH1A1, ALDH1L1, ALDH6A1, ALDH7A1, ALDH9A1, ANKH, ANO10, APLP2, ARG2, ARHGAP18, ARL1, ASAH1, ASPH, ATP13A4, ATP2C1, ATP2C2, ATP5F1B, ATP5IF1, ATP5MF, ATP5MG, ATP6AP1, ATP6AP2, ATRAID, AZGP1, B2M, B4GALT1, BCAP31, BLTP2, BPNT2, BTN1A1, C12orf57, C6orf15, CA6, CALB2, CALR, CANT1, CANX, CARNMT1, CAT, CD36, CD46, CD81, CDC50A, CEL, CHCHD10, CHP1, CHPT1, CHRDL2, CIDEA, CLINT1, CLPTM1, CLSTN1, CLTC, CMPK1, CMTM6, CMTM8, CNIH1, COPB2, COPG1, COX7A2, COX8A, CPD, CREB3L1, CSN1S1, CSN2, CSN3, CST3, CTBS, CTSS, CYB5A, CYBRD1, DAD1, DAP, DCTD, DCXR, DDAH1, DDOST, DDRGK1, DDX60L, DHCR24, DHCR7, DHRS7, DNAJC12, DPM3, DSTN, EBP, EGF, ELAPOR1, ELOVL1, ELOVL5, EMC10, ENTPD3, EPCAM, ERGIC1, ERLEC1, ERP29, FABP3, FAM3B, FASN, FBP1, FDFT1, FDPS, FGF23, FKBP2, FLNB, FOLR1, FUCA1, GAK, GJB1, GLG1, GNS, GOLM2, GPAA1, GPAT2, GPNMB, GPR107, GPR108, GPX3, GPX4, GRN, GSS, GSTK1, HACD3, HDLBP, HIBADH, HIBCH, HM13, HMGCS1, HSD17B12, HSD17B2, HSD17B4, HSP90B1, HYOU1, IDI1, IGF2R, IL7R, IQGAP1, IQGAP2, ITGAV, ITM2A, ITM2B, ITPR1, JTB, KIAA0319L, LALBA, LAMA3, LAMP1, LAPTM4A, LCP1, LDHB, LGALS3BP, LMAN1, LMAN2, LMBRD1, LPL, LPO, LRPAP1, LRRC26, LTF, LYZ, MAGED1, MAGED2, MAGT1, MAN2B2, MAP2K1, MAPK13, MAPK9, MCCC2, MCUR1, MDH1, MFGE8, MFSD1, MGST2, MMAB, MOCS2, MRC1, MSMO1, MUC1, MUC15, MUC4, MVD, MYDGF, NAAA, NDFIP1, NDUFA1, NDUFB11, NDUFB4, NDUFC2, NENF, NIPAL2, NOSTRIN, NPC2, NPDC1, NPFFR2, NPNT, NPTN, NTRK2, NUCB1, NUCB2, OCIAD1, ODAM, OLAH, ORAI1, OS9, OSMR, OXCT1, P4HB, PCBD1, PCP4L1, PCSK6, PCYOX1, PCYT2, PDIA3, PDIA4, PDIA6, PDZK1IP1, PEBP1, PGRMC1, PHKB, PIGR, PLAAT3, POR, PPDPF, PPIB, PRDX4, PRKAR2B, PRKCSH, PRLR, PROM2, PRPF8, PRPS2, PSAP, PTHLH, PTPRA, PTPRF, PYCR1, PYGL, QSOX1, RAB18, RBBP7, RBP1, RDH11, REEP5, RET, RETREG1, RETSAT, RNASET2, RNPEP, ROMO1, RPN1, RPN2, RPS21, RRBP1, RTN3, S100A1, SARAF, SC5D, SCARB1, SCARB2, SCD, SCP2, SCPEP1, SDC2, SDF4, SEC11C, SEC22B, SEC23B, SEC61A1, SEC61B, SEC63, SELENOM, SELENOP, SELENOS, SERP1, SHMT1, SIL1, SLC11A2, SLC15A2, SLC17A5, SLC39A6, SLC39A8, SLC41A1, SLC46A3, SLC50A1, SLCO4C1, SMDT1, SMIM22, SND1, SNX19, SORL1, SORT1, SOSTDC1, SPCS1, SPINT2, SPP1, SPPL2A, SREBF2, SRPRA, SRPRB, SSR1, SSR2, SSR4, STAC2, STK3, STOM, SUCLG1, SUCLG2, SUMF2, SURF1, SVIP, TAPBP, TAX1BP1, TCN1, TF, TFRC, TGOLN2, THEM6, TM7SF2, TM9SF2, TMA7, TMBIM6, TMC4, TMCO1, TMED10, TMED2, TMED3, TMED4, TMEM205, TMEM33, TMEM59, TMSB10, TMT1A, TOMM7, TPD52, TRAM1, TSPAN12, TSPAN13, TSPAN3, TSPAN6, TSTD1, UBA5, UGGT1, UGP2, UQCRB, UQCRQ, XDH, YIPF4, ZG16B
Column: pnas.2121720119.sd06.xlsx-MT_High_LC2-Supplemental_Dataset_6

Genes (1770): ABCF1, ABHD2, ABHD5, ABI1, ABL1, ACADVL, ACAP2, ACBD3, ACBD5, ACIN1, ACSL3, ACTB, ACTG1, ACTN1, ACTN4, ACVR1B, ADAM10, ADAM15, ADAM17, ADAM9, ADGRF1, ADIPOR2, ADNP, ADRB2, AEBP2, AEN, AFDN, AFF1, AFF4, AFG3L2, AFTPH, AGAP1, AGAP3, AGFG1, AHNAK, AKAP1, AKAP13, AKAP17A, AKAP6, AKAP8L, AKAP9, AKIRIN1, AKIRIN2, ALCAM, ALDH1A3, AMD1, AMOTL1, ANGPTL4, ANKIB1, ANKLE2, ANKRD10, ANKRD11, ANKRD12, ANKRD13A, ANKRD17, ANKRD28, ANKRD9, ANP32B, ANXA1, ANXA11, ANXA2, ANXA3, AP1AR, AP1G1, AP1G2, APC, APMAP, APPBP2, AQP3, ARAP2, ARF4, ARF6, ARFGAP2, ARFIP1, ARGLU1, ARHGAP10, ARHGAP12, ARHGAP21, ARHGAP26, ARHGAP27, ARHGAP29, ARHGAP32, ARHGAP5, ARHGDIA, ARHGEF10L, ARHGEF7, ARID1A, ARID1B, ARID4A, ARID4B, ARID5A, ARID5B, ARIH1, ARIH2, ARL4A, ARL5B, ARL6IP1, ARL8A, ARL8B, ARPP19, ARRDC1, ARRDC2, ARRDC3, ASH1L, ASXL1, ATF2, ATF3, ATF4, ATF6, ATF7IP, ATG101, ATG5, ATL2, ATN1, ATOSA, ATP11B, ATP13A3, ATP13A4, ATP1A1, ATP2A2, ATP6V0B, ATP6V1B2, ATP8B1, ATRX, ATXN2, ATXN2L, ATXN7, ATXN7L3, AUP1, AVL9, AXIN1, AZIN1, B3GNT3, B3GNT7, BAG5, BAIAP2, BAIAP2L1, BAZ1A, BAZ1B, BAZ2A, BAZ2B, BBC3, BBX, BCAR1, BCL2L1, BCL6, BCLAF1, BDP1, BFAR, BHLHE40, BICD2, BICDL2, BIRC2, BIRC3, BIRC6, BLTP1, BLTP3B, BMPR2, BMS1, BNIP2, BNIP3L, BOD1L1, BOK, BPTF, BRAP, BRD1, BRD10, BRD2, BRD3, BRD4, BRINP1, BRPF1, BRWD1, BSDC1, BTAF1, BTBD7, BTG1, BTG2, BTG3, BTN2A1, C1GALT1, C1orf198, C6orf62, CAB39, CACFD1, CALCOCO1, CALM2, CALU, CAMLG, CAMSAP1, CAMSAP2, CAMSAP3, CAMTA1, CAPG, CAPN2, CARHSP1, CARS1, CASP3, CAST, CASZ1, CBX4, CCAR1, CCDC12, CCDC186, CCDC47, CCDC50, CCDC6, CCDC93, CCNDBP1, CCNK, CCNL1, CCNL2, CCNT2, CCNYL1, CCSAP, CCSER2, CD14, CD164, CD276, CD2AP, CD44, CD55, CD9, CDC27, CDC34, CDC42BPG, CDC42EP1, CDC42EP3, CDC42EP4, CDC42SE1, CDC50B, CDC5L, CDC73, CDCP1, CDH1, CDK12, CDK13, CDK5RAP3, CDK9, CDKN1A, CDKN1B, CDKN2AIP, CDV3, CDYL, CEACAM1, CEBPB, CEBPD, CEBPG, CEBPZ, CELF1, CENPB, CEP170B, CEP350, CERT1, CFDP1, CFLAR, CGGBP1, CGN, CGNL1, CHD1, CHD2, CHD4, CHD7, CHD8, CHD9, CHKA, CHMP1B, CHMP2B, CHPF, CHSY1, CHTOP, CIRBP, CIRSR, CITED2, CLASP1, CLCA4, CLDN12, CLDN3, CLDN4, CLDN7, CLDN8, CLIC1, CLIC4, CLIP1, CLIP4, CLK1, CLK3, CLMN, CLPX, CLUH, CMTM7, CNBP, CNIH4, CNKSR3, CNOT12, CNOT2, CNOT6L, CNOT8, CNPPD1, COBL, COG3, COPS2, CORO1C, CPEB2, CPEB3, CPEB4, CPNE1, CRACR2B, CRBN, CRCP, CREBBP, CREBRF, CRIM1, CRIP2, CRK, CRKL, CRYAB, CSNK1A1, CSNK1D, CSNK1E, CSNK1G2, CSRNP1, CTBP1, CTBP2, CTCF, CTDSP2, CTNNAL1, CTNND1, CTSD, CTTNBP2NL, CUL1, CUL3, CUL4A, CX3CL1, CXCL16, CXCL2, CYLD, CYTH1, CYTH2, DAAM1, DAB2IP, DAG1, DAPK2, DAPK3, DAZAP1, DCAF5, DCTN2, DCTN4, DCUN1D4, DDAH2, DDI2, DDIT3, DDIT4, DDR1, DDX17, DDX21, DDX23, DDX24, DDX27, DDX3X, DDX42, DDX46, DDX5, DDX6, DEDD2, DEGS1, DENND1B, DENND3, DENND4A, DENND4C, DERL1, DGCR2, DGKA, DHX15, DIAPH1, DICER1, DIP2A, DLG1, DLG3, DLG5, DLGAP4, DMXL1, DNAJA1, DNAJA2, DNAJB1, DNAJB12, DNAJB6, DNAJB9, DNAJC13, DNAJC21, DNAJC5, DNM2, DNTTIP1, DNTTIP2, DR1, DSC2, DSG2, DSP, DST, DSTYK, DUSP1, DUSP16, DUSP3, DUSP4, DUSP8, DVL1, DYNC1H1, DYNC1LI1, DYNC1LI2, DYRK1A, EAPP, ECE1, EDEM3, EEA1, EEF2K, EEIG1, EFNA1, EFNB2, EGF, EGFR, EGR1, EHD1, EHD4, EHMT1, EIF1, EIF2AK3, EIF2B4, EIF2B5, EIF3A, EIF4A1, EIF4A2, EIF4A3, EIF4G1, EIF5, EIF5B, EIF6, ELF1, ELF2, ELF3, ELK4, ELL2, ELMO3, ELOA, EMC3, EML4, EMP1, ENAH, ENPP4, ENTPD6, EP300, EPAS1, EPB41L5, EPC1, EPC2, EPCAM, EPS15, EPS8L2, ERBB2, ERBB3, ERBIN, ERC1, ERN1, ERO1A, ERRFI1, ESCO1, ESRP1, ESRP2, ESRRA, ESYT1, ESYT2, ETNK1, ETS2, ETV6, EWSR1, EXOC1, EXOC5, EZR, F2RL1, FADD, FAF2, FAM114A1, FAM120B, FAM13A, FAM168B, FAM177A1, FAM20C, FAM241A, FAM53C, FBH1, FBLIM1, FBXL3, FBXL5, FBXO11, FBXO32, FBXW7, FCHO2, FEM1B, FEM1C, FERMT2, FGD4, FGFR1, FHIP2B, FHOD1, FIP1L1, FKBP5, FLII, FLNB, FMNL2, FNBP1, FNBP1L, FNBP4, FNDC3A, FNDC3B, FNIP1, FNTA, FOS, FOSB, FOSL2, FOXJ3, FOXK2, FOXO1, FOXO3, FRMD4B, FTL, FUS, FUT3, FYTTD1, G0S2, G3BP2, GAB1, GAB2, GABARAPL1, GADD45A, GADD45B, GALE, GALNT3, GAPVD1, GAREM1, GARRE1, GATA3, GATAD2A, GBP2, GCC2, GCLC, GCLM, GCN1, GCNT1, GCNT2, GGA2, GGNBP2, GGPS1, GIGYF2, GINM1, GIT2, GLRX, GLS, GLUL, GNA11, GNA13, GNA15, GNAI3, GNL1, GNL2, GNL3, GOLGA2, GOLGA3, GOLGA4, GOLGA5, GOLGB1, GOLPH3, GOLPH3L, GORASP2, GPAT4, GPATCH8, GPBP1, GPBP1L1, GPRC5C, GRAMD2B, GRB7, GREM2, GRHL1, GRK2, GSE1, GSK3B, GSN, GTF2H1, GTPBP1, GTPBP2, GTPBP4, H1-0, H1-10, H1-2, H2AC6, H2BC5, H3-3B, H4C3, HAPLN3, HAPSTR1, HBP1, HDAC5, HDHD3, HEBP2, HECA, HECTD1, HECTD3, HELZ, HERC1, HERC2, HERC3, HERC4, HERPUD1, HERPUD2, HES1, HEXIM1, HGS, HIF1A, HIP1R, HIPK1, HIPK3, HIVEP2, HK2, HMGA1, HMGXB3, HMOX1, HMOX2, HNRNPA0, HNRNPC, HNRNPDL, HNRNPF, HNRNPH1, HNRNPH3, HNRNPL, HOMER2, HOOK2, HOOK3, HPS5, HSF1, HSP90AA1, HSP90AB1, HSPA1A, HSPA1B, HSPA5, HSPB1, HSPH1, HUWE1, IARS2, ICE1, IER2, IER3, IER5, IFNAR1, IFNGR1, IFRD1, IGF1R, IGF2BP2, IGF2R, IGSF3, IK, IL1R1, IL4R, IL6R, IL6ST, IL7R, INF2, INO80, INO80D, INPPL1, INSIG1, INSR, IPO7, IQGAP1, IQGAP2, IRF2, IRF2BP2, IRF6, IRF7, IRS2, IRX2, IRX3, IRX5, ISG20, IST1, ITCH, ITGA2, ITGA6, ITGAV, ITGB1, ITGB4, ITGB8, ITPKC, ITPRID2, ITSN1, ITSN2, IVNS1ABP, IWS1, JAK1, JMJD1C, JMJD6, JMY, JOSD1, JUN, JUNB, JUND, JUP, KANSL1, KAT2B, KAT5, KAT6A, KAT6B, KBTBD2, KCMF1, KCNJ2, KCNK1, KCNK6, KCNN4, KCTD20, KCTD9, KDM2A, KDM3A, KDM4B, KDM5A, KDM5B, KDM5C, KDM6A, KDM7A, KDSR, KEAP1, KHDRBS3, KHNYN, KIAA0232, KIAA1671, KIDINS220, KIF13A, KIF13B, KIF1B, KIF1C, KIF5B, KLF10, KLF11, KLF15, KLF3, KLF4, KLF5, KLF6, KLF9, KLHDC8B, KLHL21, KLHL24, KLHL36, KLK6, KMT2A, KMT2C, KMT2E, KMT5B, KPNA1, KPNA3, KPNA4, KRAS, KRR1, KRT18, KRT19, KRT7, KRT8, KRT80, KTN1, LAMB2, LAMB3, LARP1B, LARP4, LARP4B, LATS1, LCOR, LDB1, LDLR, LEPROT, LGALS3, LGALSL, LHFPL2, LIFR, LIMA1, LIMCH1, LIMK2, LIMS1, LIPH, LITAF, LLGL2, LMNA, LMO4, LMTK2, LNPEP, LONRF1, LPIN1, LPIN2, LRATD2, LRIG1, LRP2, LRRC8A, LRRFIP1, LRRFIP2, LSR, LSS, LTBR, LTN1, LUC7L3, LURAP1L, LYN, LZTS2, MACC1, MACF1, MACO1, MAEA, MAFF, MAFG, MAFK, MAGI1, MAGI3, MAGIX, MAML3, MAP1LC3B, MAP1S, MAP2K3, MAP2K4, MAP2K7, MAP3K1, MAP3K2, MAP3K21, MAP3K3, MAP3K5, MAP4, MAP4K4, MAP4K5, MAP7, MAP7D1, MAPK14, MAPK1IP1L, MAPK6, MAPKAPK2, MAPRE1, MAPRE2, MARCKS, MARK2, MARK3, MARVELD2, MAST4, MATR3, MAX, MBD2, MBNL1, MBNL2, MBP, MCAM, MCFD2, MCL1, MCM3AP, MCMBP, MDM2, MEAF6, MED13, MED13L, MED15, MEF2A, MEPCE, MEX3C, MFHAS1, MFN2, MFSD6, MGAT1, MGAT4B, MIA3, MIB1, MIDEAS, MIDN, MIER1, MINDY2, MKLN1, MKNK2, MLXIP, MON1B, MORC3, MPHOSPH10, MPHOSPH8, MPRIP, MPZL2, MRNIP, MRPS6, MSL1, MSN, MT1E, MT1G, MT1X, MT2A, MTDH, MTMR12, MTMR3, MTURN, MTUS1, MUC15, MUC4, MVP, MXD1, MXI1, MYC, MYCBP2, MYH14, MYH9, MYL12A, MYO10, MYO18A, MYO1E, MYO5B, MYO5C, MYO6, MYO9A, MYO9B, N4BP1, N4BP2L2, NAA15, NAALADL2, NAB1, NABP1, NAMPT, NAPRT, NASP, NBR1, NCBP3, NCK1, NCOA1, NCOA2, NCOA3, NCOA6, NCOA7, NCOR1, NDEL1, NDRG1, NECAP2, NECTIN2, NECTIN4, NEDD4L, NEDD9, NEK7, NELFB, NEMF, NET1, NEU1, NFAT5, NFE2L1, NFE2L2, NFIL3, NFKB1, NFKBIA, NFKBIZ, NFX1, NGLY1, NHLRC2, NHSL3, NIBAN2, NIPBL, NKTR, NOP14, NOP56, NOP58, NOSTRIN, NOTCH2, NPAS2, NPC1, NPEPPS, NPLOC4, NR1D2, NR2F6, NR3C1, NRBP1, NRIP1, NSD2, NSD3, NSFL1C, NSRP1, NT5C2, NTN4, NUCLEOLIN, NUDCD3, NUFIP2, NUMB, NUP153, NUP98, NUPR1, NXF1, OCLN, OFD1, OGA, OGDH, OGFRL1, OGT, OSBP, OSBPL10, OSBPL2, OSBPL9, OSER1, OSMR, OTUD4, OTUD5, OVOL1, OXR1, OXSR1, PACSIN3, PAF1, PAFAH1B1, PAFAH1B2, PAIP2, PAK2, PALS1, PAN3, PARD3, PARD6B, PATJ, PAWR, PBRM1, PCBP1, PCDH1, PCF11, PCGF3, PCGF5, PCM1, PCMT1, PCMTD1, PCNT, PDE4B, PDE4DIP, PDK4, PDP1, PDZD2, PELI1, PER1, PER2, PERP, PFDN2, PGM3, PGRMC2, PHACTR2, PHACTR4, PHC2, PHF1, PHF13, PHF2, PHF20, PHF20L1, PHF3, PHIP, PHLDA1, PHLPP1, PHRF1, PICALM, PIEZO1, PIK3CA, PIK3CB, PIK3IP1, PIK3R1, PIK3R3, PIM3, PIP4P1, PITHD1, PJA2, PKN2, PKP3, PLAUR, PLEC, PLEKHA1, PLEKHF1, PLEKHG3, PLEKHH3, PLEKHM1, PLEKHM2, PLK2, PLK3, PLP2, PLPP2, PLPP3, PLXNB2, PNISR, PNN, PNPLA2, PNPLA8, PNRC1, POGK, POLDIP3, POLG, POLR2A, POR, PPARA, PPFIA1, PPFIBP2, PPIF, PPIG, PPL, PPM1A, PPM1B, PPM1K, PPP1R10, PPP1R12A, PPP1R12C, PPP1R13B, PPP1R15A, PPP1R15B, PPP1R16A, PPP1R2, PPP2CA, PPP2CB, PPP2R2A, PPP2R3A, PPP2R5A, PPP3CA, PPP4C, PPP4R1, PPP4R2, PPP4R3A, PPP6R3, PPTC7, PRDM2, PRKAA1, PRKAA2, PRKCD, PRKCI, PRMT2IP, PRNP, PRP4K, PRPF38B, PRRC2B, PRRC2C, PRRG4, PRSS8, PSD3, PSEN1, PSMD12, PSMD7, PSME4, PTBP1, PTBP3, PTK2, PTK6, PTP4A1, PTPN1, PTPN12, PTPN14, PTPN2, PTPRK, PTTG1IP, PUM1, PUM2, PURA, PURB, PXDC1, PXN, QKI, QRICH1, QRSL1, R3HDM4, RAB10, RAB11FIP1, RAB11FIP5, RAB14, RAB21, RAB35, RAB3GAP1, RAB3IP, RAB5A, RAB5IF, RAB9A, RABEP1, RABGAP1, RAD21, RAD23B, RAF1, RAI14, RALGAPB, RALGDS, RANBP2, RANBP9, RANGAP1, RAP1B, RAP2B, RAPGEF1, RAPGEF2, RASA1, RASA2, RASAL2, RASEF, RASSF1, RASSF7, RB1CC1, RBBP6, RBBP8, RBFOX2, RBM10, RBM15B, RBM17, RBM18, RBM22, RBM25, RBM26, RBM27, RBM33, RBM39, RBM47, RBM5, RBM6, RBMS1, RBPJ, RC3H1, RCAN3, RCOR1, REEP3, REL, RELA, RESF1, REST, RETREG1, RETREG2, RETREG3, REV1, RGCC, RGL2, RHEB, RHOB, RHOU, RHOV, RHPN2, RIC8A, RICTOR, RIF1, RIN2, RIOK3, RIOX2, RIPK1, RIPK2, RIT1, RLF, RLIM, RMND5A, RNF103, RNF114, RNF115, RNF13, RNF149, RNF19A, RNF19B, RNF213, RNF216, RNF24, RNF38, RNF4, RNH1, RNMT, RO60, ROCK1, ROCK2, RORA, RORC, RRAGC, RREB1, RSBN1L, RSF1, RSPRY1, RSRC2, RSRP1, RTN4, RUFY1, RUFY3, RUNX1, RYBP, RYK, S100A10, S100A11, S100A16, S100A6, SACK1F, SACK1H, SAFB, SAFB2, SAP30BP, SAR1B, SART3, SAT1, SATB1, SAV1, SBDS, SBF1, SBNO1, SBNO2, SCAF11, SCAF8, SCAMP1, SCAMP2, SCAP, SCAPER, SCRIB, SCYL2, SDC4, SDCBP2, SEC16A, SEC24B, SEC62, SEC63, SECISBP2L, SEL1L, SELENOK, SELENOS, SEMA4B, SENP6, SERINC1, SERINC3, SERTAD1, SERTAD2, SESN1, SESN2, SESTD1, SETD2, SETD5, SETD7, SETX, SF1, SF3A1, SF3B1, SF3B3, SFN, SFPQ, SFSWAP, SGK1, SGMS1, SGPL1, SGSM2, SGSM3, SH3BGRL3, SH3BP5, SH3D19, SH3GLB1, SH3GLB2, SHOC2, SHROOM3, SHTN1, SIK2, SIN3A, SIPA1L1, SIRPA, SIRT1, SKI, SLAIN2, SLBP, SLC12A7, SLC17A5, SLC1A5, SLC20A1, SLC20A2, SLC25A25, SLC25A29, SLC25A36, SLC25A37, SLC29A1, SLC2A1, SLC30A1, SLC30A2, SLC35C1, SLC35E1, SLC38A1, SLC38A2, SLC39A1, SLC39A7, SLC3A2, SLC52A2, SLC5A1, SLC5A3, SLC6A14, SLC7A2, SLC9A1, SLCO4C1, SLFN5, SLK, SLMAP, SLTM, SLU7, SMAD2, SMAD4, SMAP1, SMARCA2, SMARCA5, SMARCC1, SMARCC2, SMC1A, SMC3, SMC4, SMC5, SMCHD1, SMG1, SMG7, SMS, SMURF1, SNRNP70, SNW1, SNX18, SNX27, SNX30, SNX9, SOCS6, SON, SOS1, SOS2, SOX10, SOX4, SOX9, SP1, SP100, SP3, SPAG7, SPAG9, SPART, SPATA13, SPATS2L, SPEN, SPIN1, SPINT1, SPIRE1, SPNS2, SPOP, SPPL2A, SPSB3, SPTAN1, SPTBN1, SPTLC2, SPTSSA, SPTY2D1, SQOR, SQSTM1, SRCAP, SREBF1, SREK1, SRRM1, SRRM2, SRRT, SRSF11, SRSF2, SRSF3, SRSF4, SRSF5, SRSF6, SRSF7, ST14, STAG2, STAM2, STAMBP, STAT6, STEAP4, STIP1, STK17B, STK40, STON2, STRBP, STRN, STRN3, STX16, STX3, STXBP3, SUB1, SUCO, SUN1, SUN2, SUPT5H, SUPT6H, SURF6, SUSD6, SVIL, SWAP70, SYF2, SYNCRIP, SYNE2, SYNGR2, SYNJ2, SYNRG, SYPL1, SYS1, SYTL2, TAB2, TACC2, TACSTD2, TADA2B, TAF1D, TAF7, TAGLN2, TANK, TAOK1, TAOK3, TAP1, TARDBP, TASOR, TASOR2, TBC1D15, TBC1D20, TBC1D23, TBC1D8, TBC1D9, TCERG1, TCF12, TCF20, TCF7L2, TEAD1, TENT5A, TERF2IP, TES, TET2, TEX2, TFAP2A, TFAP2C, TFCP2L1, TFE3, TFRC, TGFBR2, TGFBR3, TGIF1, THOC2, THRAP3, THUMPD1, TIA1, TIAL1, TINAGL1, TIPARP, TJP1, TJP2, TJP3, TLE1, TLK1, TLN1, TLR1, TLR2, TM4SF1, TMBIM1, TMC5, TMC6, TMCO4, TMED5, TMEM106B, TMEM127, TMEM165, TMEM167B, TMEM192, TMEM245, TMEM259, TMEM43, TMEM63A, TMEM87A, TMF1, TMOD3, TMPRSS2, TMSB4X, TNFAIP1, TNFAIP3, TNFRSF11A, TNFRSF11B, TNFRSF12A, TNFRSF1A, TNFSF10, TNKS2, TNPO1, TNRC6B, TOB1, TOM1, TOP1, TOR1AIP1, TOR1AIP2, TP53BP2, TPD52L2, TPM4, TPR, TRA2B, TRAF4, TRAK1, TRAK2, TRAPPC8, TRIB1, TRIM2, TRIM24, TRIM26, TRIM27, TRIM28, TRIM33, TRIM44, TRIM47, TRIM8, TRIO, TRIP10, TRIP11, TRIP12, TRPM4, TRPM7, TRPS1, TSC22D1, TSC22D2, TSC22D3, TSG101, TSPAN14, TSPAN15, TTC17, TTC7A, TTC9, TUBA1C, TUBB4B, TUFT1, TUG1, TULP4, TUT7, TXLNG, TXNIP, TXNRD1, U2AF1, U2SURP, UACA, UAP1, UBA6, UBALD2, UBAP1, UBAP2, UBB, UBC, UBE2B, UBE2D3, UBE2G1, UBE2H, UBE2I, UBE2J2, UBE2R2, UBE2Z, UBE3A, UBE4A, UBL3, UBN2, UBR2, UBR3, UBR4, UBR5, UBTF, UBXN4, UCK2, UFL1, UGCG, ULK1, UPF1, UPF2, URGCP, USP1, USP12, USP15, USP16, USP22, USP24, USP25, USP33, USP34, USP36, USP38, USP4, USP47, USP53, USP54, USP7, USP9X, UTRN, VAMP3, VASP, VAT1, VCPIP1, VEGFA, VEZF1, VEZT, VGLL4, VMP1, VPS13C, VPS13D, VPS37B, VRK2, WAC, WAPL, WASHC4, WASL, WDR13, WDR26, WDR33, WDR43, WDR48, WDR6, WDR82, WEE1, WIPF2, WIPI1, WNK1, WSB1, WTAP, WWC1, WWP1, WWTR1, XBP1, XPC, XPO1, XRN1, XRN2, YAP1, YES1, YIPF5, YPEL2, YPEL3, YPEL5, YTHDC1, YTHDF1, YTHDF2, YTHDF3, YWHAG, YWHAH, YWHAZ, YY1, YY1AP1, ZBTB10, ZBTB11, ZBTB16, ZBTB21, ZBTB38, ZBTB4, ZBTB41, ZBTB43, ZBTB7A, ZBTB7B, ZC3H11A, ZC3H12A, ZC3H13, ZC3H14, ZC3H7A, ZCCHC2, ZDHHC5, ZFAND2B, ZFAND3, ZFAND5, ZFAND6, ZFP36, ZFP36L1, ZFP36L2, ZFP91, ZFR, ZFX, ZHX1, ZKSCAN1, ZMIZ1, ZMYM2, ZMYND8, ZNF107, ZNF148, ZNF217, ZNF24, ZNF280D, ZNF292, ZNF33A, ZNF395, ZNF451, ZNF462, ZNF518A, ZNF562, ZNF598, ZNF609, ZNF622, ZNF638, ZNF641, ZNF644, ZNF706, ZNF800, ZNFX1, ZRANB1, ZSWIM8
Column: pnas.2121720119.sd06.xlsx-LC1-Supplemental_Dataset_6

Genes (545): ABLIM1, ABRACL, ACAA2, ACTB, ACTG1, ACTN1, ADH5, ADK, ADSL, AGBL5, AHCY, AK5, ALDH1A3, ALDH3A2, ANKRD13A, ANPEP, ANXA1, ANXA2, ANXA3, ANXA4, ANXA6, AP1M2, AP2B1, APEX1, APOL3, APOL6, APP, ARHGDIB, ARL2, ARL4C, ARPC1B, ARPC5, ASAH1, ASS1, ATIC, ATOX1, ATP5MC2, ATXN10, BACE2, BBOX1, BEX3, BRI3, BRK1, BTF3, BZW2, C1orf198, C3, CACUL1, CAMK2D, CAMLG, CAPN1, CAPN2, CAPNS1, CAPRIN1, CARHSP1, CBR1, CCDC124, CCDC6, CCL28, CCND1, CCNG1, CCNI, CCT3, CCT4, CCT6A, CD44, CD47, CD59, CD74, CD82, CDC42EP1, CETN2, CFI, CFL1, CHI3L1, CHI3L2, CHURC1, CITED4, CLNS1A, CLTB, CLU, CNN2, CNN3, COBL, COMMD2, COMMD4, COMMD6, COMMD9, COX7A2L, CRABP2, CRTAP, CRYAB, CS, CSDE1, CSNK2A2, CSTB, CTSF, CTTN, CUL4B, CX3CL1, CXADR, CXCL16, CYSTM1, DAP3, DCTPP1, DDX50, DEFB1, DENR, DFFA, DHX40, DNPEP, DNTTIP1, DPYD, DTX3L, DUSP23, DUSP3, DYNLT1, EEF1A1, EEF1B2, EEF2, EEIG1, EFHD2, EIF2D, EIF2S3, EIF3D, EIF3E, EIF3F, EIF3G, EIF3H, EIF3L, EIF3M, EIF4B, ENAH, ENO1, EPB41L1, EPHX2, EPS8, ERAP1, ESD, ETHE1, EVL, EXOC4, FAHD1, FAM120AOS, FAM13A, FAXDC2, FBL, FIBP, FKBP1A, FSTL1, FTH1, FXR1, FXYD3, GABARAP, GABRP, GAPDH, GBP2, GLO1, GLTP, GLUL, GNG12, GOT2, GPI, GPX1, GRHPR, GSTO1, GTF2F1, GTF2H5, GTF3A, GYG1, H2AJ, HADH, HADHA, HADHB, HDDC2, HDGF, HMG20B, HNRNPA1, HOMER2, HSBP1, HSBP1L1, HSDL2, IFIH1, IFITM2, IFITM3, IFT57, IGBP1, IL32, ILK, IMPDH2, ITGB6, ITPR2, JAK1, KARS1, KHDRBS1, KIT, KLHL5, KRT15, KRT18, KRT19, KRT7, KRT8, LAD1, LAMP2, LAP3, LAPTM4B, LASP1, LCMT1, LDAF1, LDHA, LDOC1, LETMD1, LGALS3, LGMN, LHPP, LITAF, LMNA, LMO4, LPP, LRRC75A, LTA4H, LY6D, LY6E, LY96, LYN, MAN1A1, MAPK3, MARCKSL1, ME2, MED28, MEST, MGMT, MICOS13, MIF, MIMS2, MLST8, MOB1A, MPV17, MPZL2, MRAS, MRPL45, MRPS27, MSI2, MSL3, MSN, MSRB2, MVP, MXI1, MYH9, MYL12A, MYL12B, MYL6, MYO1D, MZT2A, NAA10, NACA, NAP1L1, NCBP2, NCCRP1, NCMAP, NDRG2, NEBL, NFIX, NHP2, NIBAN1, NINJ1, NIPSNAP1, NIT2, NOA1, NOB1, NONO, NOP53, NPM1, NSA2, NT5DC1, NTAN1, NTN4, NTPCR, NUB1, NUTF2, OCIAD2, OLA1, OPTN, PABPC1, PABPC4, PACS1, PADI2, PAFAH1B3, PALLD, PAM, PARP14, PCBP2, PDCD5, PDLIM5, PDZK1IP1, PEA15, PEF1, PEPD, PFKP, PFN1, PGLS, PHEX, PHGDH, PIN4, PKIB, PKM, PLAAT4, PLCG2, PLD2, PLSCR1, PML, PMPCB, POLR1D, PPA1, PPP1CC, PPP1R14B, PPP1R1B, PPP2R1A, PRDX1, PRDX3, PRELID1, PROM1, PSMB4, PSMB8, PSMB9, PSME1, PSME2, PSMG2, PTGFRN, PTPN11, PTRHD1, PYCARD, QDPR, RAB11A, RAB29, RAB3D, RAB4A, RAC1, RACK1, RALBP1, RAN, RAP2A, RBBP9, RBM3, RBMX, RBPMS, RCAN3, RCC1, RCN1, RCSD1, REXO2, RGS10, RHOC, RHOQ, RILPL2, RNF144B, RPF2, RPL10, RPL10A, RPL11, RPL12, RPL13, RPL13A, RPL14, RPL15, RPL18, RPL18A, RPL19, RPL22, RPL23, RPL23A, RPL24, RPL26, RPL27, RPL27A, RPL28, RPL29, RPL3, RPL30, RPL31, RPL32, RPL34, RPL35, RPL35A, RPL36, RPL37, RPL37A, RPL38, RPL39, RPL4, RPL5, RPL6, RPL7A, RPL8, RPL9, RPLP0, RPLP1, RPLP2, RPS10, RPS11, RPS12, RPS13, RPS14, RPS15, RPS15A, RPS16, RPS18, RPS19, RPS2, RPS20, RPS23, RPS24, RPS25, RPS27A, RPS28, RPS3, RPS4X, RPS5, RPS6, RPS7, RPS8, RPS9, RPSA, RRAS, RSL1D1, RSL24D1, RSU1, RTRAF, S100A10, S100A11, S100A13, S100A16, S100A8, S100A9, SAMHD1, SAT1, SCARA3, SCNN1B, SCPEP1, SCRN1, SELENOW, SERPINB1, SESN3, SFRP1, SH3BGRL, SHISA5, SIAE, SLC25A3, SLC25A6, SLC28A3, SLC39A1, SLC5A6, SLC9A7, SMARCA1, SMARCE1, SMIM14, SMIM20, SMIM30, SMYD2, SNRPD2, SNRPD3, SNX3, SNX6, SOD2, SP100, SPATS2L, SPECC1, SPG21, SRD5A3, SRI, SSB, ST13, ST6GAL1, ST6GALNAC2, STAP2, STAT1, STAT3, STRN, STX7, STX8, SULF2, SUMO2, TAB3, TAGLN2, TAPBP, TAX1BP3, TBCB, TCF7L1, TEAD1, THADA, TIMM13, TKT, TMEM123, TMEM14B, TMEM14C, TMOD1, TMSB4X, TNC, TNFRSF14, TNFSF10, TNIP1, TOMM20, TP53, TP53I3, TPGS2, TPM1, TPM4, TPRG1L, TRAF7, TRAPPC1, TRIM8, TSHZ2, TSPO, TUBA1A, TXN, TYMP, UBA52, UBE2E1, UBE2E3, UBE2L6, UBE4B, UBXN1, UQCRC2, UROS, VAT1, VAV3, VCL, VGLL4, VIM, VTCN1, VWA5A, WARS1, WDFY1, WDR1, WDR45, WWC1, WWTR1, YBX1, YBX3, YWHAQ, ZCRB1, ZNF33B, ZNF664, ZNF91, ZYX
Column: pnas.2121720119.sd06.xlsx-KRT_high_lactocytes_1-Supplemental_Dataset_6

Paper: PMC9169737 (part 1 of 4)
